Paper: PMC7131892 (part 205 of 222)
Gene lists read by software from the paper's tables and supplementary files (Rummagene). Names were converted to human gene symbols, whatever the organism studied; row order is not kept.

Column: NIHMS1554664-supplement-Sup_DataSet_6.xlsx-GO_Astro_AD-Unnamed_316
Genes (10): CACNA2D1, CES1, CYP3A4, GAS2L1, ITGA2, KCNJ9, SAFB, SHC1, TBXT, TMPRSS3

Column: NIHMS1554664-supplement-Sup_DataSet_6.xlsx-GO_Astro_AD-Unnamed_317
Genes (10): CASP3, CCR5, CREBRF, CYP11B1, IL6R, MUC1, PEA15, PRKCA, SREBF2, ZBTB7B

Column: NIHMS1554664-supplement-Sup_DataSet_6.xlsx-GO_Astro_AD-Unnamed_318
Genes (10): ADCY1, CHRNB2, CXADR, FDXR, INPP5B, LRRC52, NR2F2, PTH1R, TAL1, TLR3

Column: NIHMS1554664-supplement-Sup_DataSet_6.xlsx-GO_Astro_AD-Unnamed_319
Genes (10): AP2M1, CREBRF, DISP3, EVI2B, GMEB1, GRIN2C, HNF4G, PM20D1, SSTR5, WNT7A

Column: NIHMS1554664-supplement-Sup_DataSet_6.xlsx-GO_Astro_AD-Unnamed_320
Genes (10): FOXE3, GRIN2C, HCN1, HCRT, KCNF1, LRP5, MED30, PLPP6, RAB11FIP1, RBBP4

Column: NIHMS1554664-supplement-Sup_DataSet_6.xlsx-GO_Astro_AD-Unnamed_321
Genes (10): ADCY1, DHRS3, FBXO32, GNG3, GPER1, HEXIM1, ITGA5, KCNJ3, LCAT, NFIA

Column: NIHMS1554664-supplement-Sup_DataSet_6.xlsx-GO_Astro_AD-Unnamed_322
Genes (10): CTSS, DHFR, GHRL, HNF4G, MAGI2, NOS3, SHANK1, TPCN2, WNT4, ZNF281

Column: NIHMS1554664-supplement-Sup_DataSet_6.xlsx-GO_Astro_AD-Unnamed_323
Genes (10): ABCA1, ATF3, GFI1, MAPK12, MED30, NRG1, PRKCI, RDH14, SELENON, SHANK2

Column: NIHMS1554664-supplement-Sup_DataSet_6.xlsx-GO_Astro_AD-Unnamed_324
Genes (9): CACNA1D, CEBPA, GJB2, GNG3, LAMTOR4, NEUROD1, SLC30A7, SLMAP, SPIDR

Column: NIHMS1554664-supplement-Sup_DataSet_6.xlsx-GO_Astro_AD-Unnamed_325
Genes (9): DCUN1D3, EN1, FLVCR1, GPER1, KIT, KLF15, LRP5, RET, VSNL1

Column: NIHMS1554664-supplement-Sup_DataSet_6.xlsx-GO_Astro_AD-Unnamed_326
Genes (9): ELF3, FOLR2, GPR15LG, INHBB, LRRC38, MAIP1, NKX3-1, TERT, TRIM63

Column: NIHMS1554664-supplement-Sup_DataSet_6.xlsx-GO_Astro_AD-Unnamed_327
Genes (9): ATP1A1, GJB2, HCN1, IFI16, IL23R, NANOS2, PHB1, RNF207, S100A9

Column: NIHMS1554664-supplement-Sup_DataSet_6.xlsx-GO_Astro_AD-Unnamed_328
Genes (9): ADORA1, APOA2, ATP1A1, HUS1B, KCNK5, KCNT2, METTL3, NKX6-1, TRIM68

Column: NIHMS1554664-supplement-Sup_DataSet_6.xlsx-GO_Astro_AD-Unnamed_329
Genes (9): BTRC, FABP5, HESX1, INCA1, KMT2D, PROK2, SLC2A2, STC1, VCAM1

Column: NIHMS1554664-supplement-Sup_DataSet_6.xlsx-GO_Astro_AD-Unnamed_330
Genes (9): AXL, CCR1, GABRB3, KANK2, KCNV1, NCSTN, NKX6-1, TNNI1, ZNF148

Column: NIHMS1554664-supplement-Sup_DataSet_6.xlsx-GO_Astro_AD-Unnamed_331
Genes (9): BLM, F2RL2, GPER1, HEYL, HSP90B1, KCNE2, LRRC52, NLRP7, TIPARP

Column: NIHMS1554664-supplement-Sup_DataSet_6.xlsx-GO_Astro_AD-Unnamed_332
Genes (9): ACE, CPA3, CYP7A1, F2RL1, GEM, H2AZ1, KCNF1, SMAD3, ZNF655

Column: NIHMS1554664-supplement-Sup_DataSet_6.xlsx-GO_Astro_AD-Unnamed_333
Genes (9): CTNNB1, GRIK2, KCNJ3, MDM4, NKX3-1, NPR2, PITX2, TMC1, UCN

Column: NIHMS1554664-supplement-Sup_DataSet_6.xlsx-GO_Astro_AD-Unnamed_334
Genes (9): CALM3, DDIT4, HAND2, PHB1, PLB1, SGCB, SLC30A8, WNK2, ZNF830

Column: NIHMS1554664-supplement-Sup_DataSet_6.xlsx-GO_Astro_AD-Unnamed_335
Genes (9): AIMP1, ATP1A1, CACNB2, CNOT7, FOXQ1, GPER1, NOD2, PDE9A, PTGDR

Column: NIHMS1554664-supplement-Sup_DataSet_6.xlsx-GO_Astro_AD-Unnamed_336
Genes (9): BRINP2, KCNC2, KCTD6, LETM2, S100B, SLC9B2, TBXT, TGFBR2, TRIM68

Column: NIHMS1554664-supplement-Sup_DataSet_6.xlsx-GO_Astro_AD-Unnamed_337
Genes (9): CX3CR1, FXN, GIGYF2, KMT2D, NDUFAF2, SCN3B, SPTBN4, TBX20, TRAT1

Column: NIHMS1554664-supplement-Sup_DataSet_6.xlsx-GO_Astro_AD-Unnamed_338
Genes (9): ABHD6, CARTPT, E2F4, GPD1, NEUROD6, S100A1, STXBP4, TNIP2, TRPV6

Column: NIHMS1554664-supplement-Sup_DataSet_6.xlsx-GO_Astro_AD-Unnamed_339
Genes (9): CXCL10, CYP7A1, GDF9, HNF4G, ITGA2, LMNA, NETO1, SIPA1, STOML2

Column: NIHMS1554664-supplement-Sup_DataSet_6.xlsx-GO_Astro_AD-Unnamed_340
Genes (9): CASP3, CTNNB1, MICU2, MYL3, NFIL3, PRKCB, PTAFR, SHH, WEE2

Column: NIHMS1554664-supplement-Sup_DataSet_6.xlsx-GO_Astro_AD-Unnamed_341
Genes (9): CXCL8, DDIT4, GJB7, HNRNPK, MIF, NPHS1, PDZD8, RRAD, SLC30A8

Column: NIHMS1554664-supplement-Sup_DataSet_6.xlsx-GO_Astro_AD-Unnamed_342
Genes (9): CHRFAM7A, GPER1, GRIK2, HCRT, KCTD6, OTX2, PTTG2, SLC39A13, WNT10B

Column: NIHMS1554664-supplement-Sup_DataSet_6.xlsx-GO_Astro_AD-Unnamed_343
Genes (9): ALDH1A1, AVPR1A, HTR3A, NSD1, PRKDC, SHANK1, STAT3, STXBP5, ZNF35

Column: NIHMS1554664-supplement-Sup_DataSet_6.xlsx-GO_Astro_AD-Unnamed_344
Genes (8): CATSPER2, CD14, HCN1, KCNC2, RIC3, SELENON, UGT3A2, ZNF219

Column: NIHMS1554664-supplement-Sup_DataSet_6.xlsx-GO_Astro_AD-Unnamed_345
Genes (9): CACNG2, E2F7, KCNJ3, KCNV1, PLA2G4F, PRKCB, RAB8B, STRADA, TADA3

Column: NIHMS1554664-supplement-Sup_DataSet_6.xlsx-GO_Astro_AD-Unnamed_346
Genes (8): GALR1, MAP2K1, NEUROD1, P2RY6, SGPL1, SPIC, STIM1, SYK

Column: NIHMS1554664-supplement-Sup_DataSet_6.xlsx-GO_Astro_AD-Unnamed_347
Genes (8): CEBPB, HSP90B1, INHBB, JSRP1, SIN3A, STOML2, STXBP4, ZNF202

Column: NIHMS1554664-supplement-Sup_DataSet_6.xlsx-GO_Astro_AD-Unnamed_348
Genes (8): BMP10, CACNB3, CRABP1, GJB2, PTAFR, RARG, SMAD3, ZNF143

Column: NIHMS1554664-supplement-Sup_DataSet_6.xlsx-GO_Astro_AD-Unnamed_349
Genes (8): DRD5, KCNJ4, MYD88, NDST2, NPPC, RET, STIM1, ZSCAN21

Column: NIHMS1554664-supplement-Sup_DataSet_6.xlsx-GO_Astro_AD-Unnamed_350
Genes (8): CACNB2, GALR1, JSRP1, KAT5, LMBRD1, MESP1, TAFA4, WNT10B

Column: NIHMS1554664-supplement-Sup_DataSet_6.xlsx-GO_Astro_AD-Unnamed_351
Genes (8): ATP1A1, CACNB3, KCNC2, KCNV2, MC4R, RELA, SMAD1, STAT6

Column: NIHMS1554664-supplement-Sup_DataSet_6.xlsx-GO_Astro_AD-Unnamed_352
Genes (8): ESRRA, FTH1, PROK2, SCG5, SCN11A, SCN3B, SMAD3, TADA3

Column: NIHMS1554664-supplement-Sup_DataSet_6.xlsx-GO_Astro_AD-Unnamed_353
Genes (7): ADCY5, ADORA1, B2M, KCNG4, NKX3-1, P2RY6, SCARA5

Column: NIHMS1554664-supplement-Sup_DataSet_6.xlsx-GO_Astro_AD-Unnamed_354
Genes (8): AHCYL1, BDKRB2, DAG1, HTR3A, IFNB1, MIDN, SP2, UCN

Column: NIHMS1554664-supplement-Sup_DataSet_6.xlsx-GO_Astro_AD-Unnamed_355
Genes (8): CATSPER2, CEBPB, GRM5, HJV, KLK6, PRPF8, ZC3H12A, ZNF668

Column: NIHMS1554664-supplement-Sup_DataSet_6.xlsx-GO_Astro_AD-Unnamed_356
Genes (8): ADCY6, CACNG2, E4F1, ENHO, HAND2, IRS1, LETM1, RARG

Column: NIHMS1554664-supplement-Sup_DataSet_6.xlsx-GO_Astro_AD-Unnamed_357
Genes (8): CPLX1, GNGT2, GRM5, GUCY1A1, KAT5, NR1D2, PCSK9, RBPJ

Column: NIHMS1554664-supplement-Sup_DataSet_6.xlsx-GO_Astro_AD-Unnamed_358
Genes (7): CD3D, ESRRA, FZD4, IL13, IRS1, ITGA2, PTF1A

Column: NIHMS1554664-supplement-Sup_DataSet_6.xlsx-GO_Astro_AD-Unnamed_359
Genes (7): ADCY5, CXCL10, F2RL1, FOXI1, GNG8, SIN3A, TRAF6

Column: NIHMS1554664-supplement-Sup_DataSet_6.xlsx-GO_Astro_AD-Unnamed_360
Genes (7): CACNB3, CARTPT, CXCL11, DAG1, MED16, P2RY1, THAP11

Column: NIHMS1554664-supplement-Sup_DataSet_6.xlsx-GO_Astro_AD-Unnamed_361
Genes (8): ADCY6, ADRB2, CD52, CTNNB1, GDF9, NLGN2, NR2F1, STAT3

Column: NIHMS1554664-supplement-Sup_DataSet_6.xlsx-GO_Astro_AD-Unnamed_362
Genes (8): ATOH8, DRD5, FADD, KCNAB1, MYRIP, NR1D2, TLX3, YES1

Column: NIHMS1554664-supplement-Sup_DataSet_6.xlsx-GO_Astro_AD-Unnamed_363
Genes (8): DEFB114, FABP5, GSX1, KCNJ4, P2RY1, PDE12, PTAFR, SERPINA6

Column: NIHMS1554664-supplement-Sup_DataSet_6.xlsx-GO_Astro_AD-Unnamed_364
Genes (8): ADRA1B, GNG4, GPER1, KISS1, KLF13, MED16, SCN9A, ZNF366

Column: NIHMS1554664-supplement-Sup_DataSet_6.xlsx-GO_Astro_AD-Unnamed_365
Genes (8): CLIC4, FOS, KCNV2, NOS3, P2RY2, SLC30A1, SYT9, TAF7

Column: NIHMS1554664-supplement-Sup_DataSet_6.xlsx-GO_Astro_AD-Unnamed_366
Genes (8): CLIC3, KCNS3, KISS1, NR2F1, PER1, SCN11A, SMAD1, TMEM65

Column: NIHMS1554664-supplement-Sup_DataSet_6.xlsx-GO_Astro_AD-Unnamed_367
Genes (8): ARHGAP42, ASPSCR1, CALR, KCNG4, KIF5B, PLA2G1B, SHMT1, SP7

Column: NIHMS1554664-supplement-Sup_DataSet_6.xlsx-GO_Astro_AD-Unnamed_368
Genes (8): CACNB2, HJV, NLGN1, NRIP1, PKHD1, SDR16C5, SIX2, ZNF366

Column: NIHMS1554664-supplement-Sup_DataSet_6.xlsx-GO_Astro_AD-Unnamed_369
Genes (8): GPR27, NLGN2, NPNT, RAB8B, S1PR1, SSTR2, TAF7, ZNF692

Column: NIHMS1554664-supplement-Sup_DataSet_6.xlsx-GO_Astro_AD-Unnamed_370
Genes (8): AVPR1A, FPR2, JUNB, KCNAB3, PENK, PER1, SNTB2, TRH

Column: NIHMS1554664-supplement-Sup_DataSet_6.xlsx-GO_Astro_AD-Unnamed_371
Genes (8): CALR, CHD7, FPR1, IRS1, KCNK4, PRKCE, SCN3B, SLN

Column: NIHMS1554664-supplement-Sup_DataSet_6.xlsx-GO_Astro_AD-Unnamed_372
Genes (8): CIITA, CPT1C, JAGN1, NEUROD2, PAQR7, PRKCE, TCAF2, TMEM100

Column: NIHMS1554664-supplement-Sup_DataSet_6.xlsx-GO_Astro_AD-Unnamed_373
Genes (8): KCNAB1, KCNK3, NETO1, PRKRA, RUVBL2, SLC30A1, UGT2B7, ZNF217

Column: NIHMS1554664-supplement-Sup_DataSet_6.xlsx-GO_Astro_AD-Unnamed_374
Genes (7): CEBPB, CHD7, GALR1, MZB1, NRIP1, SCN9A, TBX1

Column: NIHMS1554664-supplement-Sup_DataSet_6.xlsx-GO_Astro_AD-Unnamed_375
Genes (8): ARL6IP1, ATOH1, CHRFAM7A, CHRNA5, EFNA5, FGG, LPAR3, SSTR2

Column: NIHMS1554664-supplement-Sup_DataSet_6.xlsx-GO_Astro_AD-Unnamed_376
Genes (8): ADIPOQ, FGA, HINFP, NLGN1, P2RY6, PDE4B, SLC26A5, SMAD3

Column: NIHMS1554664-supplement-Sup_DataSet_6.xlsx-GO_Astro_AD-Unnamed_377
Genes (8): ARNT2, BCL2, FGB, HSF1, ITGAM, KCNS3, NKX3-1, NPM1

Column: NIHMS1554664-supplement-Sup_DataSet_6.xlsx-GO_Astro_AD-Unnamed_378
Genes (8): ALCAM, C2CD2L, C3AR1, KIF5B, OVOL1, PBX3, PENK, SIGIRR

Column: NIHMS1554664-supplement-Sup_DataSet_6.xlsx-GO_Astro_AD-Unnamed_379
Genes (8): CHRNB1, DHCR7, NR2F2, P2RY13, PLA2G1B, PRND, SP3, STIM1

Column: NIHMS1554664-supplement-Sup_DataSet_6.xlsx-GO_Astro_AD-Unnamed_380
Genes (8): ADCY5, INSR, OR51E2, PAQR7, PRNP, RELA, TMED10, UBE2L3

Column: NIHMS1554664-supplement-Sup_DataSet_6.xlsx-GO_Astro_AD-Unnamed_381
Genes (8): ADRA1D, CACNB3, ESRRA, FFAR3, KCNG3, KRT8, SLC8A1, SULT1B1

Column: NIHMS1554664-supplement-Sup_DataSet_6.xlsx-GO_Astro_AD-Unnamed_382
Genes (8): CALB2, CDH2, DAPK3, INSM1, PRKCE, PTCH1, RUVBL2, STAT5B

Column: NIHMS1554664-supplement-Sup_DataSet_6.xlsx-GO_Astro_AD-Unnamed_383
Genes (8): C1QTNF1, CCL11, CHEK2, NDUFA13, NETO2, SCN11A, SGCD, SMARCC1

Column: NIHMS1554664-supplement-Sup_DataSet_6.xlsx-GO_Astro_AD-Unnamed_384
Genes (8): BDKRB2, BRSK2, CCL19, CHD2, EFNA5, KCNS3, RXRA, TMEM37

Column: NIHMS1554664-supplement-Sup_DataSet_6.xlsx-GO_Astro_AD-Unnamed_385
Genes (8): ADCY5, CHD7, CHRM1, GNG2, HES3, INSR, LEP, STING1

Column: NIHMS1554664-supplement-Sup_DataSet_6.xlsx-GO_Astro_AD-Unnamed_386
Genes (8): AHCYL1, FZD4, INSIG1, KCND3, KCNMB3, PDE4B, SAA1, STAT5B

Column: NIHMS1554664-supplement-Sup_DataSet_6.xlsx-GO_Astro_AD-Unnamed_387
Genes (8): BCR, DRD1, KCNG3, NPNT, P2RY6, RAX2, SLC22A1, XCR1

Column: NIHMS1554664-supplement-Sup_DataSet_6.xlsx-GO_Astro_AD-Unnamed_388
Genes (8): ADRB2, BCL2, CCR9, KRT19, NPAS4, NPPA, PPARA, WT1

Column: NIHMS1554664-supplement-Sup_DataSet_6.xlsx-GO_Astro_AD-Unnamed_389
Genes (8): HAP1, HSF1, KCND3, NR1D2, PLSCR3, PTEN, PTK2, SMAD2

Column: NIHMS1554664-supplement-Sup_DataSet_6.xlsx-GO_Astro_AD-Unnamed_390
Genes (8): C1QTNF1, DHX36, EIF4EBP1, PCSK1, PRKN, PRNP, PTAFR, RGS19

Column: NIHMS1554664-supplement-Sup_DataSet_6.xlsx-GO_Astro_AD-Unnamed_391
Genes (8): CD8B, CHRNA9, DDIT3, NPR1, NR2F2, OXSR1, UCP2, WNT7B

Column: NIHMS1554664-supplement-Sup_DataSet_6.xlsx-GO_Astro_AD-Unnamed_392
Genes (8): ATP2A2, COMMD1, HSD11B2, NLGN1, PAQR9, SMAD2, SNTB1, UBE2L3

Column: NIHMS1554664-supplement-Sup_DataSet_6.xlsx-GO_Astro_AD-Unnamed_393
Genes (8): DDIT3, FOSL1, GJB3, GLRX, IFIT1, NHERF4, RIMS2, TACR3

Column: NIHMS1554664-supplement-Sup_DataSet_6.xlsx-GO_Astro_AD-Unnamed_394
Genes (8): CHRNA7, GNG12, KCNK7, LITAF, NLGN2, NR2F1, PTCH1, SOX11

Column: NIHMS1554664-supplement-Sup_DataSet_6.xlsx-GO_Astro_AD-Unnamed_395
Genes (8): ADRA1B, AKR1C3, CALCB, ETV4, GCNT4, HAP1, RXRA, SNTG2

Column: NIHMS1554664-supplement-Sup_DataSet_6.xlsx-GO_Astro_AD-Unnamed_396
Genes (8): BNIP3, CD55, EVC2, GNG2, KCNG2, KCNH6, MYPOP, SLN

Column: NIHMS1554664-supplement-Sup_DataSet_6.xlsx-GO_Astro_AD-Unnamed_397
Genes (8): DAG1, HDAC2, HTR1A, INSIG1, KISS1, LEP, SLC35G1, SOX11

Column: NIHMS1554664-supplement-Sup_DataSet_6.xlsx-GO_Astro_AD-Unnamed_398
Genes (8): AKAP13, BCDIN3D, FOXE1, JUP, PDZK1, SIX5, STRN3, TAC4

Column: NIHMS1554664-supplement-Sup_DataSet_6.xlsx-GO_Astro_AD-Unnamed_399
Genes (8): BOK, CNIH2, EXOC3L1, GNG5, KANK2, OPRPN, PPARA, TGIF1

Column: NIHMS1554664-supplement-Sup_DataSet_6.xlsx-GO_Astro_AD-Unnamed_400
Genes (8): CYP11B2, GAA, GRIN1, LIN28B, NPPA, NR2C2, SHPK, TLR1

Column: NIHMS1554664-supplement-Sup_DataSet_6.xlsx-GO_Astro_AD-Unnamed_401
Genes (8): CATSPER1, CD19, DDRGK1, EIF4EBP1, KCNK3, NHLH2, PTPN11, TLR6

Column: NIHMS1554664-supplement-Sup_DataSet_6.xlsx-GO_Astro_AD-Unnamed_402
Genes (8): ADIPOQ, CHRNA9, DPP10, GPR4, JUN, KCND3, NCOA6, PAQR9

Column: NIHMS1554664-supplement-Sup_DataSet_6.xlsx-GO_Astro_AD-Unnamed_403
Genes (8): ATOX1, BACE2, CTR9, FGG, KCNE3, LRRK2, NEUROG2, VWC2L

Column: NIHMS1554664-supplement-Sup_DataSet_6.xlsx-GO_Astro_AD-Unnamed_404
Genes (8): AKR1C3, ALG10B, BRINP2, CNTNAP2, FGA, GPR35, MAFA, SUZ12

Column: NIHMS1554664-supplement-Sup_DataSet_6.xlsx-GO_Astro_AD-Unnamed_405
Genes (8): CNIH2, FGB, GRINA, HCAR2, RORB, RYR1, YES1, ZBTB7A

Column: NIHMS1554664-supplement-Sup_DataSet_6.xlsx-GO_Astro_AD-Unnamed_406
Genes (8): ABAT, CATSPERD, DEFA1, ERFE, NCOR2, PER1, PTEN, SCN4B

Column: NIHMS1554664-supplement-Sup_DataSet_6.xlsx-GO_Astro_AD-Unnamed_407
Genes (8): ADRA1D, ANO6, BMP8A, CALR, GATA2, HDAC2, LBH, TRAF6

Column: NIHMS1554664-supplement-Sup_DataSet_6.xlsx-GO_Astro_AD-Unnamed_408
Genes (8): ARID3B, CATSPER1, EIF2AK3, FOXL2, GATA2, KCNA3, KLRK1, TRPV1

Column: NIHMS1554664-supplement-Sup_DataSet_6.xlsx-GO_Astro_AD-Unnamed_409
Genes (8): CCR8, CHRNA7, FAM3B, FIS1, GRK2, KCNA2, STRN3, ZFPM1

Column: NIHMS1554664-supplement-Sup_DataSet_6.xlsx-GO_Astro_AD-Unnamed_410
Genes (8): ADRA2C, CD19, CLTB, DAG1, F2, FOXS1, IRGM, KANK2

Column: NIHMS1554664-supplement-Sup_DataSet_6.xlsx-GO_Astro_AD-Unnamed_411
Genes (8): BLM, C1QTNF12, DPP10, HSPB7, KCNJ10, NRIP1, RBM14, TMEM64

Column: NIHMS1554664-supplement-Sup_DataSet_6.xlsx-GO_Astro_AD-Unnamed_412
Genes (8): ALDH1A3, DDRGK1, DEFA3, GPR157, JUP, KCNE3, KCNG2, ZNF746

Column: NIHMS1554664-supplement-Sup_DataSet_6.xlsx-GO_Astro_AD-Unnamed_413
Genes (8): CXCR2, DDN, EFNA5, GJC3, GPR35, KCNH6, LILRA2, NCOA6

Column: NIHMS1554664-supplement-Sup_DataSet_6.xlsx-GO_Astro_AD-Unnamed_414
Genes (8): C1QTNF1, DEFA1B, GNG7, OXTR, PLA2G6, PTPN11, RYR3, ZBTB2

Column: NIHMS1554664-supplement-Sup_DataSet_6.xlsx-GO_Astro_AD-Unnamed_415
Genes (8): AQP1, ATP2A2, DGAT1, GRIN1, ITLN1, OR56A1, PLAG1, SPOUT1

Column: NIHMS1554664-supplement-Sup_DataSet_6.xlsx-GO_Astro_AD-Unnamed_416
Genes (8): C8G, F2R, LEP, MIF, NRXN1, RFX6, RFX7, RORB

Column: NIHMS1554664-supplement-Sup_DataSet_6.xlsx-GO_Astro_AD-Unnamed_417
Genes (8): CCL13, DES, F2, NEUROG1, RAB11B, SCN4B, SP5, UGT1A1

Column: NIHMS1554664-supplement-Sup_DataSet_6.xlsx-GO_Astro_AD-Unnamed_418
Genes (8): BGLAP, CREB3L2, DEFA1, KCNA3, NPPA, OAZ2, PRKN, UTS2R

Column: NIHMS1554664-supplement-Sup_DataSet_6.xlsx-GO_Astro_AD-Unnamed_419
Genes (8): CHRNA7, FFAR3, FZD8, GSTM2, KCNE1, NDN, OR5T1, TICAM2

Column: NIHMS1554664-supplement-Sup_DataSet_6.xlsx-GO_Astro_AD-Unnamed_420
Genes (8): FTMT, GJD4, IRS2, KCNE3, LBH, MAFA, NME2, OR56A1

Column: NIHMS1554664-supplement-Sup_DataSet_6.xlsx-GO_Astro_AD-Unnamed_421
Genes (8): ADIPOQ, BAIAP2, CAV3, CYP2R1, FIS1, KCNA2, SOX1, TWF2

Column: NIHMS1554664-supplement-Sup_DataSet_6.xlsx-GO_Astro_AD-Unnamed_422
Genes (8): F2R, GRB2, LYN, MTA1, PCLO, RXFP3, SLC26A6, SPHK1

Column: NIHMS1554664-supplement-Sup_DataSet_6.xlsx-GO_Astro_AD-Unnamed_423
Genes (7): CYP27C1, GALR2, KCNG2, NKX2-5, OR5T1, RBM14, RIMS2

Column: NIHMS1554664-supplement-Sup_DataSet_6.xlsx-GO_Astro_AD-Unnamed_424
Genes (8): AKR1C1, AMIGO1, CATSPERE, DEFA3, DNAAF4, FIGLA, IRX5, LCK

Column: NIHMS1554664-supplement-Sup_DataSet_6.xlsx-GO_Astro_AD-Unnamed_425
Genes (8): ASCL2, CYP26C1, DEFA1B, EGLN2, GRIN1, KCNE1, KCNIP1, SLC8A1

Column: NIHMS1554664-supplement-Sup_DataSet_6.xlsx-GO_Astro_AD-Unnamed_426
Genes (7): AQP1, CGB5, FOXL2, KCNA4, SCN4B, SCRIB, SMDT1

Column: NIHMS1554664-supplement-Sup_DataSet_6.xlsx-GO_Astro_AD-Unnamed_427
Genes (7): AKR1C3, FKRP, GBA1, KCNJ14, OR56A4, PDXP, POU3F2

Column: NIHMS1554664-supplement-Sup_DataSet_6.xlsx-GO_Astro_AD-Unnamed_428
Genes (7): ADH7, AMIGO1, CACNB4, GRIN2A, KCNG2, RFX6, UGT1A1

Column: NIHMS1554664-supplement-Sup_DataSet_6.xlsx-GO_Astro_AD-Unnamed_429
Genes (7): BGLAP, CCR3, GPR35, HSF1, KCNIP1, KCNK4, SULT1A1

Column: NIHMS1554664-supplement-Sup_DataSet_6.xlsx-GO_Astro_AD-Unnamed_430
Genes (7): CAV3, CCR4, KCNA4, MIXL1, MME, P2RY11, PTPN11

Column: NIHMS1554664-supplement-Sup_DataSet_6.xlsx-GO_Astro_AD-Unnamed_431
Genes (7): CACNA1H, CEBPA, KCNB2, KCNJ14, NRXN1, PRKD1, SMYD3

Column: NIHMS1554664-supplement-Sup_DataSet_6.xlsx-GO_Astro_AD-Unnamed_432
Genes (6): CACNB4, DIO3, GALR2, MUC1, PLA2G6, TH

Column: NIHMS1554664-supplement-Sup_DataSet_6.xlsx-GO_Astro_AD-Unnamed_433
Genes (7): CCR10, DNAAF4, IFNL1, IRF7, KCNE1, MYO5A, SLC8A1

Column: NIHMS1554664-supplement-Sup_DataSet_6.xlsx-GO_Astro_AD-Unnamed_434
Genes (7): BCO2, CAV3, DHRS7C, EGLN2, GSX2, OR56A4, SP1

Column: NIHMS1554664-supplement-Sup_DataSet_6.xlsx-GO_Astro_AD-Unnamed_435
Genes (6): DPP4, DRD1, KCNB2, PBX1, SCN5A, SSTR2

Column: NIHMS1554664-supplement-Sup_DataSet_6.xlsx-GO_Astro_AD-Unnamed_436
Genes (6): ADH4, GJC1, LRRC55, OXTR, SLC24A3, SNAI3

Column: NIHMS1554664-supplement-Sup_DataSet_6.xlsx-GO_Astro_AD-Unnamed_437
Genes (6): AP2A2, CHRM2, HSD17B11, KCNH8, MYBL1, NPY2R

Column: NIHMS1554664-supplement-Sup_DataSet_6.xlsx-GO_Astro_AD-Unnamed_438
Genes (6): ADIPOQ, ATP6V0A2, CACNA1E, GJD3, KCNQ3, RXRA

Column: NIHMS1554664-supplement-Sup_DataSet_6.xlsx-GO_Astro_AD-Unnamed_439
Genes (6): C1QTNF12, F2R, GRIN2A, PIM3, RASA3, ZNF395

Column: NIHMS1554664-supplement-Sup_DataSet_6.xlsx-GO_Astro_AD-Unnamed_440
Genes (6): AKR1C4, KCNJ12, PPARA, SCN5A, TRDN, UTS2R

Column: NIHMS1554664-supplement-Sup_DataSet_6.xlsx-GO_Astro_AD-Unnamed_441
Genes (6): FAM3D, KCNK12, LRRC55, NEUROG1, TEAD1, TPCN1

Column: NIHMS1554664-supplement-Sup_DataSet_6.xlsx-GO_Astro_AD-Unnamed_442
Genes (6): CAV3, DIABLO, MITF, OR13F1, PRKD1, SELENOM

Column: NIHMS1554664-supplement-Sup_DataSet_6.xlsx-GO_Astro_AD-Unnamed_443
Genes (6): CNTN2, HELT, KCNB2, PLA2G6, SELENOT, TMPRSS6

Column: NIHMS1554664-supplement-Sup_DataSet_6.xlsx-GO_Astro_AD-Unnamed_444
Genes (6): DDO, HCAR2, KCND2, KCNQ3, MESP2, MT1X

Column: NIHMS1554664-supplement-Sup_DataSet_6.xlsx-GO_Astro_AD-Unnamed_445
Genes (6): DHRS7C, GJC1, HSD3B1, KCND2, MTF1, NPSR1

Column: NIHMS1554664-supplement-Sup_DataSet_6.xlsx-GO_Astro_AD-Unnamed_446
Genes (5): FPR3, HSD3B2, LITAF, PDE4B, SLC8A1

Column: NIHMS1554664-supplement-Sup_DataSet_6.xlsx-GO_Astro_AD-Unnamed_447
Genes (6): ABAT, ATP13A5, COLQ, KCNH7, LRRC26, PAX5

Column: NIHMS1554664-supplement-Sup_DataSet_6.xlsx-GO_Astro_AD-Unnamed_448
Genes (6): DIO2, LRRC26, NKX2-5, RFX8, SGCZ, TMEM203

Column: NIHMS1554664-supplement-Sup_DataSet_6.xlsx-GO_Astro_AD-Unnamed_449
Genes (6): DIO1, DRD1, FAF1, GAS6, HDAC2, P2RX2

Column: NIHMS1554664-supplement-Sup_DataSet_6.xlsx-GO_Astro_AD-Unnamed_450
Genes (6): CGB8, CLCNKB, CTNNA3, SCN10A, SLC24A5, TCF4

Column: NIHMS1554664-supplement-Sup_DataSet_6.xlsx-GO_Astro_AD-Unnamed_451
Genes (6): ANO9, ARL2, CLN3, GRIN2A, IFNLR1, ZNF431

Column: NIHMS1554664-supplement-Sup_DataSet_6.xlsx-GO_Astro_AD-Unnamed_452
Genes (6): CPLX3, FOXL2, FZD9, SCN10A, STAC3, ZNF239

Column: NIHMS1554664-supplement-Sup_DataSet_6.xlsx-GO_Astro_AD-Unnamed_453
Genes (6): CATSPER4, KCNQ5, MAFG, SCN5A, STAC3, UGT2B11

Column: NIHMS1554664-supplement-Sup_DataSet_6.xlsx-GO_Astro_AD-Unnamed_454
Genes (6): AKR1B15, HMGB1, KCNIP4, KCNQ5, SMTN, ZGPAT

Column: NIHMS1554664-supplement-Sup_DataSet_6.xlsx-GO_Astro_AD-Unnamed_455
Genes (6): ADRA2C, ATP4B, KCNIP4, RDH14, RYR1, ZNF335

Column: NIHMS1554664-supplement-Sup_DataSet_6.xlsx-GO_Astro_AD-Unnamed_456
Genes (6): ATP2A1, FFAR3, GNG2, KCNJ12, UGT1A9, ZBTB14

Column: NIHMS1554664-supplement-Sup_DataSet_6.xlsx-GO_Astro_AD-Unnamed_457
Genes (6): CALHM1, CD55, NCMAP, TPCN1, UGT1A1, ZNF536

Column: NIHMS1554664-supplement-Sup_DataSet_6.xlsx-GO_Astro_AD-Unnamed_458
Genes (6): IRS2, KCNJ11, PDE4B, SLC30A10, UGT1A8, ZNF277

Column: NIHMS1554664-supplement-Sup_DataSet_6.xlsx-GO_Astro_AD-Unnamed_459
Genes (5): FFAR4, GJA4, RNLS, TOP1, TRPV1

Column: NIHMS1554664-supplement-Sup_DataSet_6.xlsx-GO_Astro_AD-Unnamed_460
Genes (6): NPY2R, SLC18A3, SLC39A10, SREBF2, TRDN, UGT1A7

Column: NIHMS1554664-supplement-Sup_DataSet_6.xlsx-GO_Astro_AD-Unnamed_461
Genes (6): ANXA6, CLCNKA, FOXD1, RORB, SCN10A, SHISA7

Column: NIHMS1554664-supplement-Sup_DataSet_6.xlsx-GO_Astro_AD-Unnamed_462
Genes (5): HTT, LYN, PRKG1, SOX18, TPCN1

Column: NIHMS1554664-supplement-Sup_DataSet_6.xlsx-GO_Astro_AD-Unnamed_463
Genes (6): C5AR1, INS, MAFB, OR13F1, TRDN, VWC2

Column: NIHMS1554664-supplement-Sup_DataSet_6.xlsx-GO_Astro_AD-Unnamed_464
Genes (6): CCK, E2F4, FDX2, MYO5A, NOXA1, SESTD1

Column: NIHMS1554664-supplement-Sup_DataSet_6.xlsx-GO_Astro_AD-Unnamed_465
Genes (6): CATSPER4, DOC2B, ELANE, IRF9, LRRK2, NPSR1

Column: NIHMS1554664-supplement-Sup_DataSet_6.xlsx-GO_Astro_AD-Unnamed_467
Genes (5): EBF2, GJB3, KCNJ11, PLCG2, RYR1

Column: NIHMS1554664-supplement-Sup_DataSet_6.xlsx-GO_Astro_AD-Unnamed_468
Genes (5): ATP2A1, BTBD8, CEBPD, CLCN1, KEL

Column: NIHMS1554664-supplement-Sup_DataSet_6.xlsx-GO_Astro_AD-Unnamed_469
Genes (5): AVPR1B, CACNA1H, CEBPA, GJB5, GPHRB

Column: NIHMS1554664-supplement-Sup_DataSet_6.xlsx-GO_Astro_AD-Unnamed_470
Genes (5): FOXD1, HMGB1, HRH1, LPAR1, OSTN

Column: NIHMS1554664-supplement-Sup_DataSet_6.xlsx-GO_Astro_AD-Unnamed_471
Genes (5): CATSPER4, GJB4, HOXA10, PLN, TRPV1

Column: NIHMS1554664-supplement-Sup_DataSet_6.xlsx-GO_Astro_AD-Unnamed_472
Genes (5): ADA, HOXB7, RELN, RYR1, RYR2

Column: NIHMS1554664-supplement-Sup_DataSet_6.xlsx-GO_Astro_PD-intersection
Genes (172): ABCA7, ABCC8, ABHD5, ACP3, ACSM2B, ADIPOR2, ADRB1, AK2, AKT3, ALS2, AOC1, AP2B1, AP2S1, ARID1B, ATP1A2, ATP5F1A, BAD, BAIAP3, BAX, BAZ1B, BRCA1, BST1, CACNA2D2, CASP10, CBFA2T2, CCR6, CD74, CDC27, CDC42, CDK13, CDKL3, CFLAR, CLASP1, CLCN7, CNTN1, CORO1A, COX15, CTDP1, CX3CL1, CYBA, CYP26B1, CYTH3, DDHD2, DDX11, DERA, DNAH9, DSG2, DVL2, EIF3D, EIF4B, ENPP4, EPHA8, ERCC8, FBXL3, FCER2, FGFR2, FGR, FUCA2, FYN, GAB2, GAL, GALC, GCFC2, GCLC, GCLM, GIPR, GNA11, GNA15, GNAI3, HDAC10, HEBP2, HECW1, ICA1, IGF1, ITGA2B, ITGA3, ITGAL, KARS1, KAT8, KCNQ1, KDM1A, KMT2C, KMT2E, KRIT1, LGMN, MACROH2A2, MAD1L1, MAP3K9, MAPK1, MASP2, MATK, MLXIPL, MOV10L1, MRE11, MT3, NDUFAB1, NDUFAF7, NGFR, NISCH, NLRP2, NME3, NMU, NOP58, NOS2, NSF, NUBP2, OSBPL3, OSBPL7, P2RX7, PDE4A, PDE4D, PDK2, PDK4, PGS1, PHF20, PI4K2B, PKD1, PLXND1, PNPLA6, POLR2J, PON1, PPP1R12A, PPP1R15A, PPP5C, PRKAR2B, PSMA4, PSMB1, RALA, RBP4, RBX1, REST, REV3L, RNF216, RNF40, SELENOS, SEMA3F, SETD1A, SF3B2, SH3GL2, SLC11A1, SLC1A3, SLC22A16, SLC6A7, SLC7A9, SNX17, SOX8, SPAST, SPATA7, SPI1, STRAP, STX1B, SYT7, TAC1, TAS2R8, TFAP2B, TFPI, TGFB2, THRAP3, TNC, TPR, TRPV4, TYROBP, UCP1, UPF1, UPP2, USH1C, VCL, VPS50, WASHC2A, WIPI1, WIZ, WNT16

Column: NIHMS1554664-supplement-Sup_DataSet_6.xlsx-GO_Astro_PD-Unnamed_9
Genes (193): AADAC, ACACB, AIFM2, AK6, ALS2, AP2B1, ARHGAP33, ARHGAP44, ARRDC3, ARSA, ASL, ATP1A2, ATP8B4, ATXN3, BAIAP2L1, BAIAP3, BAX, BMPR1A, BRCA1, CACNA1G, CALCR, CC2D2A, CCL20, CD38, CD5L, CD74, CDC27, CDC42, CFLAR, CHGA, CIAO3, CLCN3, CLTCL1, CNTN1, COASY, COPS2, CORO1A, CP, CRHR1, CRLS1, CTNS, CUL3, CX3CL1, CYBA, CYLD, CYP24A1, CYP26B1, DDX11, DDX20, DTNBP1, DVL2, DYRK1A, DYRK4, EFNA3, EIF2AK2, EIF3E, EIF3I, ENPP4, EPHB2, ERCC1, ERCC8, FARP2, FBXL19, FGF10, FGFR2, FKBP1B, FOXA1, FUCA2, FYN, GAB2, GABARAPL2, GNA15, GNAI3, GPAM, GPR75, GPR87, GUCA1A, HAS1, HECW1, HGF, HIF1A, HRC, HRG, IBTK, IFRD1, IGF1, IL12RB1, ITCH, ITGA2B, ITGA3, ITPKB, KANSL1, KAT8, KCNAB2, KCNN2, KIF1B, KMT2E, LCP2, LEPR, LZTS3, MAN1A1, MAP4K4, MAPK1, MAPK14, MARK4, MGRN1, MLXIPL, MSR1, MTPAP, MYCBP2, MYH13, NCKAP1, NME4, NOTCH3, NR1H4, P2RX7, PDE8A, PDK2, PGLYRP1, PHLPP2, PHPT1, PKP2, PLEKHA4, PNKP, POLD2, PPARGC1A, PPM1F, PPP2R5B, PPP5C, PRDX6, PRKAR2B, PRSS8, PSEN1, PTBP1, PTGER3, PTPRU, RAB18, RBM22, RBP5, RBX1, RETSAT, RHBDF1, RIC1, RNF216, RNF40, ROCK1, RRM2B, RTN4R, SCARB1, SCARB2, SEMA3F, SENP1, SETD1A, SF3A1, SH3GL2, SLC11A1, SLC1A3, SLC27A5, SLC6A16, SMARCD1, SNAPC1, SNX27, SPAG5, SPAST, SPI1, SPO11, SPRTN, ST6GALNAC1, STARD3NL, STBD1, STX1B, SYT13, SYT7, TACC3, TAS2R10, TASP1, TDRD1, TFPI, TGFB2, TNK2, TOX3, TPR, TRMT11, TUBG2, TYMP, UBE2B, UBE2K, UPF1, VRK1, WIZ, XBP1, XPO1, ZZZ3

Column: NIHMS1554664-supplement-Sup_DataSet_6.xlsx-GO_Astro_PD-Unnamed_10
Genes (211): AASS, ABL1, ABLIM1, ACADVL, ACP3, ACSBG1, ACVR1, ADD2, AK6, ANAPC4, ANGPT2, AP2B1, AP2S1, APOA5, APOL1, ARHGAP44, ARHGEF5, ASB4, ASF1A, ASS1, ATP8B1, BAX, BTAF1, CAPG, CAPZB, CCAR2, CCL26, CCRL2, CD274, CD38, CD74, CDC27, CDC42, CDK11A, CDKL3, CHGA, CLCA1, CLCN3, CLK1, CLNS1A, CLTCL1, CNTN1, CORO1A, CREB3, CRHR1, CXCL2, CYBA, CYLD, CYTH3, DAPK2, DCAF11, DGKQ, DKKL1, DRD2, DTNBP1, DVL2, EFNA1, EFNA3, EIF3B, EIF3L, EIF4B, EML1, ENPP4, ENTR1, EP300, EPN2, ERCC1, ERCC8, EYA1, FARP2, FEM1B, FGFR1, FGFR3, FTO, GAL, GBE1, GCKR, GCLM, GNA11, GNAS, GNPTG, GPC1, GPCPD1, GSTP1, GUCA1A, HDAC4, HGF, HIF1A, HRC, IBTK, IGF1, IP6K2, ISCA1, ISL1, ITGA8, JADE1, JAK3, KANSL1, KCNH2, KCNIP2, KCNQ2, KDM1A, KIF1B, KMT2C, KMT5B, LDLR, LGALS3, LGMN, LTF, MAEL, MAP3K1, MAP4, MAP4K4, MAPK3, MAPK8IP1, MAPRE3, ME1, MEOX1, MSH4, MVP, MYO3A, MYOC, NDUFS1, NHERF2, NLRC4, NME3, NME5, NMT1, NMU, NOD2, NPC2, NSF, NT5C2, NTHL1, NUCKS1, OAS1, OSBPL5, P2RX7, P2RY12, PAFAH1B1, PAX7, PDE4C, PDE4D, PDK2, PDK4, PGLYRP1, PHF23, PHF7, PICALM, PIK3C2A, PKP1, PLEKHG6, PNLIP, PNPLA3, POLA2, POLR3E, PPM1A, PPP2R3A, PRKACA, PRKAR2A, PRKAR2B, PRSS8, PSMA3, PSMC4, PTN, RAB23, RAB29, RALA, RALBP1, RBP7, RFC5, RHBDF1, RIOK2, RNF10, RNF40, SARM1, SELENOS, SETD1A, SGIP1, SH3PXD2A, SLC13A1, SLC1A3, SLC2A3, SLC32A1, SLC67A1, SMARCE1, SNAI2, SNAP23, SNAPC1, SNCA, SNRNP70, SNRPD3, STX1B, SYNE2, SYT7, TAC1, TAS2R7, TBXAS1, TFPI, TNC, TNFRSF17, TPR, TRPV4, TULP2, UBE2B, UPP2, USH1C, VCL, VTA1, XRN1, ZFYVE16

Column: NIHMS1554664-supplement-Sup_DataSet_6.xlsx-GO_Astro_PD-Unnamed_11
Genes (224): ABCB11, ACAA1, ADGRB3, AK6, ANKRD54, AOC1, AP2S1, AP3D1, APOA4, ARAP2, ARHGAP27, ARHGAP44, ARL1, ASH1L, ATG5, ATP11A, ATP12A, ATP1A2, BIRC3, BMP7, BNIP3L, BRCA1, CAPG, CARD8, CASR, CBL, CCL24, CCR2, CCR6, CD74, CDIPT, CHGA, CLCN7, CLK1, CLTCL1, COPE, COPS9, CRAMP1, CROCC, CST3, CTNNA2, CTSS, CXCR2, DCN, DHX29, DHX33, DMC1, DNM1L, DSP, DTNBP1, DUT, DYRK4, EDN1, EFNA1, EFNA4, EIF3A, EIF3D, EPHA5, EPHA8, FAF2, FAR2, FBL, FBXL3, FBXL5, FCER2, FCGR2A, FGFR1, FKBP1A, FXN, FYN, FZD3, GAB2, GAK, GAL, GATA3, GBF1, GNA11, GNAI3, GSK3B, HENMT1, HGF, HIF1A, HNRNPU, HRG, ICOSLG, ID4, IDUA, IL1R1, ILDR2, INSRR, IPO5, ITCH, KANSL1, KARS1, KAT6A, KCNH4, KCNJ2, KCNJ5, KEAP1, KIF1B, KIF26A, KMT5B, LCT, LRP2, MAP2K3, MAP3K9, MAPK1, MAPK8IP3, MAPRE1, MAPT, MARK4, MCOLN3, MGST1, MICU3, MLXIPL, MRE11, MVP, MYLIP, MYOC, MYOM2, NAPEPLD, NFATC3, NFATC4, NFE2L3, NFKB1, NGFR, NME1-NME2, NME4, NMT1, NR1H3, NR1H4, NR4A3, NRP1, P2RX7, P2RY14, PAFAH1B1, PAPOLA, PDE8B, PGGT1B, PHF5A, PHPT1, PICALM, PKM, PLEKHG6, PLTP, PLXND1, PNPLA1, POLD1, POU2F2, PPARGC1A, PPP2R1A, PPP2R5C, PRDM1, PRDM16, PRDM6, PRDX6, PRKAR2B, PSEN1, PSMB5, PTGS2, PYCR2, RAB29, RALA, RANBP9, RAP1GAP2, RC3H2, RHO, RPGRIP1, SART3, SCARF1, SELENOS, SEMA3G, SH3GL2, SLC11A1, SLC13A1, SLC18A1, SLC1A1, SLC1A6, SLC25A24, SLC26A4, SLC27A6, SLC41A1, SMARCA2, SMC6, SMPDL3B, SNCA, SNCB, SNRPB, SNW1, SNX21, SOX6, SPTLC2, STAP1, STARD3NL, STX4, SUPT16H, SYT1, TAS2R3, TBXA2R, TFAP2B, TFRC, THRAP3, TIMP2, TMEM65, TOLLIP, TPR, TRIM21, TRIO, TRPC4AP, TULP1, TWIST1, TYMP, UBE2B, UBE2D1, UBE2W, UNG, UPF1, VAMP4, VPS39, WWTR1, YY1, ZBTB7B, ZNF76, ZRANB1
